Gene lists read by software from the paper's tables and supplementary files (Rummagene). Names were converted to human gene symbols, whatever the organism studied; row order is not kept.

Genes (6): GAPDH, ARG1, IL10, FGF20, CCL2, IL6
Column: main.nxml-Table_1-Gene

Paper: PMC12018106
